Paper: PMC7034382
Gene lists read by software from the paper's tables and supplementary files (Rummagene). Names were converted to human gene symbols, whatever the organism studied; row order is not kept.

Column: peerj-08-8611-s002.xlsx-Sheet1-row_names_tT
Caption: identified, including 1,888 down-regulated genes and 946 up-regulated genes. The DEGs are listed in **Table S2**  Differentially expressed genes  Click here for additional data file
Genes (2060): AADAC, AAMDC, AANAT, ABCC2, ABCG5, ABHD16B, ABHD17C, ABHD3, ABI3BP, ABL1, ABRACL, ACADSB, ACAP2, ACAT1, ACKR1, ACO2, ACR, ACSL4, ACSM1, ACSM2A, ACTC1, ACTL7A, ACTL9, ACTN3, ACTR3, ACY1, ADA2, ADAD2, ADAM20, ADAM30, ADAMTS1, ADAMTS10, ADAMTS2, ADAMTS8, ADAMTSL2, ADAP2, ADAR, ADARB2, ADCY1, ADCY7, ADCY8, ADGRA2, ADGRD2, ADGRF4, ADGRL4, ADH1A, ADHFE1, ADM2, ADSS1, AEBP1, AGAP2, AGER, AGL, AGMAT, AGTR2, AGTRAP, AHR, AHSG, AICDA, AIF1, AIFM2, AJM1, AK8, AKAP19, AKNA, ALDH1L2, ALDOA, ALG12, ALKBH5, ALKBH7, ALLC, ALOX12, ALPI, ALPP, AMACR, AMELY, AMER3, AMHR2, AMPD3, ANGPT2, ANGPTL7, ANKFN1, ANKRD18B, ANKRD23, ANKRD24, ANKRD33B, ANKRD36B, ANKRD53, ANXA1, ANXA4, ANXA5, APBA2, APBB1IP, APCDD1L, APOA4, APOB, APOBR, APOC2, APOL1, APOL2, APOO, AQP4, AQP9, ARHGAP36, ARHGDIB, ARHGEF10, ARHGEF17, ARHGEF18, ARHGEF19, ARID5A, ARL13B, ARL4A, ARL8A, ARMCX4, ARMH1, ARNT2, ARPC1B, ARPC3, ARPC4, ARPP21, ART3, ASAP2, ASB2, ASB4, ASCL5, ASIC4, ASMT, ASNS, ASPDH, ASPHD1, ASPN, ASTE1, ATG16L2, ATOH1, ATP10D, ATP13A2, ATP1A1, ATP1B3, ATP2A1, ATP2B2, ATP2C2, ATP5F1B, ATP5MC3, ATP5ME, ATP5MK, ATP5PO, ATP8B2, ATP9A, ATPAF1, ATRNL1, AVP, AZU1, B3GAT1, B3GNT3, B3GNT4, B4GALNT3, B9D2, BAK1, BARHL1, BARX1, BATF2, BAX, BAZ1A, BCL7C, BDH1, BDKRB1, BEST2, BEX2, BEX3, BEX4, BHMT, BICDL2, BLACAT1, BOK, BRME1, BSG, BSND, BST2, BTBD17, BTC, BTG1, BTG4, BTN3A2, BTN3A3, BZW2, C10orf53, C10orf62, C11orf16, C11orf86, C11orf96, C11orf97, C15orf61, C16orf78, C16orf82, C16orf86, C19orf33, C19orf47, C19orf81, C1QA, C1QB, C1QC, C1QL1, C1R, C1RL, C1S, C1orf116, C1orf162, C1orf94, C20orf173, C20orf204, C20orf96, C21orf91, C2CD2, C2CD5, C2orf80, C2orf92, C3, C3orf18, C4orf17, C5AR2, C6orf163, CA14, CA2, CA4, CABP1, CABP2, CABP7, CACNA1D, CACNA1I, CACNA2D3, CACNG5, CAD, CALCB, CALHM6, CALM1, CALML4, CAMP, CAP1, CAPN3, CAPN6, CAPN8, CAPS, CAPZA3, CARD6, CARMIL3, CARS1, CASP1, CASP7, CASQ1, CASTOR2, CATSPERZ, CBX4, CCDC102B, CCDC144A, CCDC154, CCDC167, CCDC182, CCDC28B, CCDC42, CCDC63, CCDC69, CCDC71, CCDC78, CCKAR, CCL1, CCL16, CCL18, CCL19, CCL2, CCL25, CCL4, CCL5, CCL8, CCN1, CCN5, CCND1, CCND3, CCNG1, CCNL2, CCNP, CCR1, CCR5, CCZ1, CD14, CD151, CD163, CD177, CD180, CD1B, CD47, CD52, CD74, CD81, CD8A, CDC42BPB, CDC42EP3, CDC45, CDH24, CDH4, CDH9, CDHR1, CDK17, CDK18, CDKN1A, CDKN2B, CDRT15, CDX4, CEACAM8, CEBPD, CELA3B, CEMP1, CENPK, CEP55, CEP76, CEP85, CEP89, CFAP100, CFAP206, CFAP46, CFAP52, CFAP91, CFAP95, CFAP97D1, CFB, CFH, CFHR4, CFI, CHAC1, CHAF1B, CHAT, CHCHD6, CHMP5, CHN1, CHRM1, CHRNA1, CHRNB2, CHRNE, CHST8, CHSY1, CIART, CIMAP1D, CIMIP1, CIMIP4, CISD3, CITED1, CITED4, CKMT2, CKS2, CLCA4, CLCN1, CLDN3, CLDN5, CLEC2B, CLGN, CLIC1, CLIC2, CLIP2, CLK2, CLMP, CLRN3, CLSTN3, CLTRN, CLU, CLYBL, CMPK2, CMTM6, CMTR1, CMYA5, CNDP2, CNGB1, CNNM1, CNTD1, CNTN6, CNTNAP2, COG7, COL11A2, COL16A1, COL18A1, COL1A1, COL1A2, COL20A1, COL21A1, COL3A1, COL4A1, COL4A2, COL5A2, COL6A3, COLEC12, COQ10A, CORO1A, COTL1, COX5B, COX6A2, COX6B1, COX6C, COX7A1, COX7B, COX7C, COXFA4, CPAMD8, CPE, CPLX1, CPNE4, CPNE7, CPNE9, CPSF1, CR1L, CRABP1, CRACDL, CRB3, CRCT1, CREB3L3, CREG2, CRH, CRIP1, CRIP2, CRISP1, CRISPLD1, CRLF2, CRP, CRTAC1, CRX, CRYBA2, CRYBB1, CRYBB3, CRYBG2, CRYGA, CRYGD, CS, CSF3, CSGALNACT1, CSHL1, CSMD2, CSPG4, CST1, CST11, CST5, CSTL1, CTHRC1, CTNNA3, CTRB2, CTSA, CTXN3, CXCL10, CXCL11, CXCL13, CXCL16, CXCL9, CXCR2, CXorf38, CYB5R5, CYBC1, CYC1, CYLD, CYP11B2, CYP19A1, CYP1B1, CYP26B1, CYP2A13, CYP2D6, CYP2S1, CYP4B1, DAPL1, DBH, DBNDD1, DCDC2B, DCLK1, DCLRE1A, DDAH2, DDC, DDX23, DDX3Y, DDX43, DDX60, DDX60L, DEFA6, DEFB118, DEFB121, DEFB129, DEFB132, DFFB, DHRS7C, DHX58, DHX8, DIO3, DKKL1, DLAT, DLEC1, DLGAP5, DLK1, DLL4, DLX5, DMAC1, DMP1, DMRTA1, DNAAF6, DNAH10, DNAJB13, DNAJB5, DNAJC5B, DNASE1L2, DNASE2B, DNMT1, DNMT3L, DOC2A, DOC2B, DOCK10, DOCK2, DOK2, DPF2, DPP6, DPPA5, DPYSL5, DQX1, DRAM1, DRC5, DRD3, DTX1, DTX3L, DUOX2, DUOXA2, DUSP15, DUSP3, DUSP5, DUSP6, DYNLL1, DZIP1L, E2F8, EBLN2, ECH1, EDEM2, EDN2, EED, EFHB, EGLN2, EGLN3, EHD4, EHMT2, EID3, EIF1AY, EIF2AK2, EIF3F, EIF4B, ELF4, ELF5, ELK3, ELMO1, ELOF1, EMILIN1, EMP3, EMX1, ENAM, ENDOG, ENHO, ENO3, ENTPD2, EPB41L3, EPB42, EPHA6, EPN3, EPO, EPOP, EPSTI1, ERAP2, ERCC3, ERLN, ESPN, ESRRA, ETNK2, ETS1, ETV4, EVI2B, EVX1, EXO1, EXOSC1, EZH2, EZR, F13B, F2R, F2RL1, F3, FAAH2, FABP3, FABP6, FAM110C, FAM110D, FAM13C, FAM163A, FAM171A2, FAM178B, FAM181B, FAM185A, FAM24B, FAM43A, FAM47A, FAM47C, FAM53A, FAM90A1, FANCE, FANCG, FAR2, FBLIM1, FBLN2, FBP2, FBXO33, FBXO40, FBXO43, FBXO8, FCER1A, FCGRT, FCHSD2, FCN2, FDXR, FEM1A, FER1L5, FERMT3, FFAR4, FGF16, FGF17, FGF19, FGF23, FGF3, FGF4, FGF8, FGFR4, FGL1, FGL2, FHL1, FHL2, FHL3, FIBCD1, FKBP1B, FKBP2, FLT3, FMN2, FMR1, FN1, FNDC5, FNDC7, FNDC8, FOXD2, FOXH1, FOXJ1, FOXN1, FOXO6, FOXP3, FOXR1, FRMD3, FRMD8, FSCB, FSCN1, FSCN2, FSCN3, FSTL1, FTHL17, FUNDC2, FUT5, FUT8, FXN, FXYD4, FYB2, G0S2, G6PD, GAB2, GABRA3, GABRD, GABRR3, GADD45A, GALNT17, GALNT18, GALNT9, GALP, GALR1, GALR3, GAMT, GARIN5A, GATA4, GBP1, GBP2, GBP3, GBP4, GBP5, GBX2, GCAT, GCG, GCH1, GCK, GDF10, GDF15, GDF2, GDPD2, GFI1, GFRA4, GGT7, GGTLC2, GHRH, GHRHR, GIMAP2, GIMAP7, GIP, GIPR, GJA1, GJA8, GJD4, GKN1, GLI1, GLI4, GLOD5, GLT1D1, GMFG, GNB1L, GNB4, GNG12, GNG4, GNGT2, GNL3, GNMT, GNRH2, GOLM1, GOLPH3L, GORAB, GOT1, GOT2, GP9, GPATCH1, GPC2, GPI, GPIHBP1, GPR137B, GPR156, GPR20, GPR26, GPR3, GPR31, GPX8, GRAP, GRAP2, GRIA3, GRID2, GRIK1, GRIK2, GRIK4, GRIK5, GRIN1, GRK1, GRM8, GRP, GRPR, GSDMD, GSG1L, GSTT2, GUCA1A, GYPC, GYPE, GZMB, H2BC12, H2BC12L, H2BC14, H2BC15, H2BC3, H3-4, H3C11, H3C2, HAGHL, HAND2, HAP1, HAUS1, HAVCR2, HBB, HBD, HBM, HBQ1, HBZ, HDAC1, HEMGN, HEPACAM2, HERC5, HERC6, HES2, HES4, HES7, HESX1, HGFAC, HIBADH, HIF1A, HINFP, HINT3, HIRA, HK2, HKDC1, HLA-A, HLA-B, HLA-C, HLA-E, HLA-F, HLA-G, HMGB2, HMGB4, HMGN1, HOXA2, HOXB1, HOXB13, HOXC13, HOXD13, HPS5, HS3ST4, HS6ST2, HS6ST3, HSD17B2, HSF4, HSP90B1, HSPB9, HTR2B, HTR5A, HYAL4, HYOU1, ID2, ID3, IDH2, IDO1, IFI16, IFI27, IFI27L2, IFI35, IFI44, IFI44L, IFI6, IFIH1, IFIT1, IFIT2, IFIT3, IFIT5, IFITM1, IFITM10, IFITM2, IFITM3, IFNW1, IFT20, IFT81, IGFALS, IGFBP2, IGFBP3, IGFBP4, IGFBP7, IGFN1, IGLON5, IGSF6, IL10RA, IL12RB2, IL15RA, IL17A, IL17C, IL17D, IL17RE, IL18, IL18R1, IL1R1, IL1R2, IL20RB, IL21R, IL22RA2, IL31RA, IL32, IL34, IL38, IL4R, IL7, IL9, IMMP1L, IMPA2, INHBE, INS, INSM2, INSRR, INSYN2A, INTS2, INTS7, INTU, IQCC, IQCF6, IQCN, IQGAP1, IRF1, IRF7, IRF8, IRF9, IRS4, IRX3, IRX4, ISG15, ISG20, ISLR2, ITGA3, ITIH6, ITM2C, ITPA, ITPKA, JAML, JCHAIN, JOSD1, KATNAL2, KCNA2, KCNA7, KCNC2, KCNH1, KCNH5, KCNH6, KCNJ11, KCNJ4, KCNJ8, KCNK12, KCNK17, KCNK2, KCNK7, KCNK9, KCNMB3, KCNN1, KCNQ1, KCNS1, KCNS2, KCNU1, KCTD19, KDM5D, KHDC1L, KHK, KICS2, KIF20A, KIF20B, KIF22, KIF24, KIF25, KIF2B, KIF6, KIF7, KIFC1, KIR2DS1, KIR3DS1, KIRREL2, KIRREL3, KLF6, KLHDC7B, KLHL17, KLHL41, KLK12, KLK4, KLRG2, KMT5C, KNTC1, KPLCE, KPNA2, KRABD4, KREMEN2, KRT12, KRT14, KRT25, KRT36, KRT80, KRT83, KRTAP4-11, KRTAP5-8, KRTDAP, L2HGDH, LACRT, LAG3, LALBA, LAMB1, LAMC3, LAMP3, LAP3, LAPTM5, LARP6, LCN1, LCN2, LDB3, LDHA, LDHC, LDHD, LDLRAD3, LDLRAD4, LELP1, LENEP, LENG1, LGALS13, LGALS3BP, LGALS9, LGI1, LGI3, LGMN, LGR5, LIAS, LILRA1, LILRA4, LILRB1, LILRB2, LMAN1L, LMNB1, LMO1, LOC100507221, LONP1, LOXHD1, LOXL1, LPA, LPAR4, LPAR6, LPCAT1, LPIN3, LRG1, LRIT1, LRP11, LRRC10B, LRRC20, LRRC39, LRRC4, LRRC4B, LRRC55, LRRC56, LRRC61, LRRC71, LRRC74A, LRRTM1, LSMEM1, LSMEM2, LSP1, LTB4R2, LUM, LURAP1, LY6D, LY6E, LY6H, LY75, LY96, LYN, LYPD5, LYPD8, LYZ, MACROD1, MAG, MAGEA11, MAGEE1, MAN2B1, MANF, MAOB, MAP3K15, MAP3K19, MAPK12, MAPK15, MAPK8IP2, MARCKS, MARCO, MAST1, MASTL, MATN4, MC3R, MC5R, MCAM, MCEMP1, MCM5, MCRIP2, MCUB, MDGA1, MDH1, MDH2, MDK, MEA1, MEFV, MEGF10, MELK, MEOX2, MEST, METRNL, METTL26, METTL2B, MFSD1, MFSD2A, MIB2, MICAL2, MICB, MIOX, MIP, MITD1, MKX, MLF1, MLLT11, MMAB, MMD2, MMP17, MMP2, MN1, MNDA, MOGAT3, MORN5, MOV10, MPEG1, MPL, MPND, MPPED1, MPPED2, MPV17, MROH9, MRPL17, MRPL33, MRPL4, MRPL41, MRPS7, MS4A4A, MS4A6A, MSLN, MSRB3, MT-ATP6, MT-ND4, MT1H, MT1M, MT2A, MTLN, MTMR7, MTSS2, MTUS2, MUC15, MUC5B, MUCL3, MVB12A, MVD, MVP, MX1, MX2, MXRA5, MYADM, MYBL2, MYBPC2, MYBPH, MYC, MYD88, MYH2, MYH3, MYH7, MYH7B, MYH8, MYH9, MYL3, MYLK2, MYO1E, MYO1F, MYOC, MYOF, MYORG, MYOZ1, NABP1, NACA2, NAGK, NANOS1, NAP1L3, NAPB, NAT2, NBL1, NCAPD3, NCAPG2, NCF1, NCF4, NCKAP5L, NCLN, NCOA7, NDC80, NDUFA1, NDUFAF5, NDUFB10, NDUFB11, NDUFB3, NDUFB4, NDUFB7, NDUFB9, NDUFV2, NDUFV3, NEB, NECAB1, NECTIN1, NEK10, NES, NETO1, NEURL1B, NEUROG1, NEUROG3, NFE2, NFXL1, NHERF2, NICOL1, NID1, NINJ1, NIP7, NIPAL4, NIPSNAP2, NIPSNAP3A, NKAIN1, NKAPL, NKG7, NKX2-1, NKX2-5, NKX6-1, NLGN2, NLGN4Y, NLRC5, NLRP12, NME3, NMI, NMNAT3, NMRK2, NNAT, NNT, NOBOX, NOC4L, NOCT, NOD2, NOL8, NOP53, NOS1, NOS2, NPAS1, NPAS4, NPC1L1, NPNT, NPPA, NPVF, NPW, NR0B1, NR0B2, NR1I3, NR4A1, NR4A3, NR5A1, NRG4, NRL, NT5E, NTN1, NTN3, NUDT5, NUMB, NUP155, NUP62CL, NUTM1, NXPE3, NXT2, NYNRIN, NYX, OAS1, OAS2, OAS3, OBP2B, ODAD1, ODAD3, ODAPH, OGN, OLFML2B, OMP, OPHN1, OPRD1, OR10C1, OR10H2, OR10J1, OR1A2, OR2F1, OR2J2, OR2J3, OR5V1, OR7A10, OR7C1, ORAI1, OSBPL8, OSM, OSMR, OTOP2, OTOS, OTUD7A, OXT, P2RX4, PAAF1, PABIR2, PADI4, PAG1, PAGE5, PAK1IP1, PAN3, PANX1, PANX2, PAQR7, PARP10, PARP12, PARP14, PARP9, PARVB, PASD1, PATE1, PATL2, PBOV1, PCDH10, PCDH12, PCDH18, PCDHA10, PCDHA5, PCDHAC2, PCDHGA8, PCK2, PCOLCE, PCP4, PCP4L1, PCSK1N, PCSK4, PCSK9, PCYOX1L, PDCL2, PDE2A, PDE6A, PDE6G, PDIA2, PDK2, PDK4, PDZD7, PDZK1IP1, PEBP4, PECAM1, PENK, PERM1, PF4, PFKFB1, PGAM2, PGLYRP1, PGLYRP2, PGM1, PHETA1, PHF11, PHKA1, PHKG1, PHLDB2, PHLDB3, PHOX2B, PHPT1, PI16, PIANP, PIEZO1, PIGT, PIGV, PIK3AP1, PIK3R2, PIP, PIP4K2C, PIP5KL1, PKD2L1, PKD2L2, PKIA, PKLR, PKM, PLA1A, PLA2G12B, PLA2G2A, PLA2G4F, PLA2G5, PLA2R1, PLAAT1, PLAAT4, PLAG1, PLAGL1, PLCD3, PLCD4, PLCH2, PLD5, PLEKHA2, PLEKHA4, PLEKHH1, PLEKHN1, PLEKHO2, PLG, PLIN4, PLK2, PLN, PLP1, PLPP7, PLPPR5, PLSCR1, PLSCR4, PLTP, PLXNB2, PM20D1, PMAIP1, PMEL, PMFBP1, PMM1, PNCK, PNLIPRP2, PNPLA4, PNPLA5, PNPT1, POGLUT1, PON3, POR, POSTN, POU6F2, PPFIA4, PPIB, PPM1E, PPM1J, PPP1R18, PPP1R1A, PPP1R1C, PPP1R26, PPP1R36, PPP1R3A, PPP1R3C, PPP4C, PPRC1, PRADC1, PRAF2, PRAM1, PRAMEF10, PRC1, PRCP, PRDM8, PRDM9, PREPL, PRKACG, PRKCD, PRKG2, PRKN, PRKX, PRLH, PRMT7, PROC, PROCR, PROK2, PROM2, PRPF40B, PRR13, PRR15, PRR29, PRRC2B, PRRG2, PRSS27, PRTN3, PRX, PRXL2B, PSCA, PSD, PSG7, PSMB8, PSMB9, PSMG3, PSORS1C1, PSTPIP2, PTGER2, PTGER4, PTP4A1, PTPN20, PTPN3, PTPN5, PTPRC, PTPRO, PURB, PUS1, PVALB, PWP2, PXDN, PYCARD, PYDC1, PYGM, RAB11FIP3, RAB31, RAB3A, RAB40A, RAB4B, RAB8B, RAC3, RAD21L1, RAD51AP1, RAI14, RAP1GAP2, RAPH1, RARG, RARRES2, RARS1, RASA3, RASGEF1C, RASL10B, RASSF4, RAX, RBBP8NL, RBCK1, RBFOX3, RBM10, RBM43, RBMS1, RBP3, RBPJL, RCBTB2, RCE1, RCN3, RCVRN, RDH12, REEP2, REG1A, RELT, RETNLB, REXO1, REXO4, RFWD3, RGL1, RGR, RGS1, RGS2, RGS20, RGS6, RHBDF2, RHBDL1, RHO, RHOF, RHOV, RIBC2, RIC3, RIGI, RIIAD1, RILPL2, RIN2, RIPK4, RIPPLY2, RLN1, RNASE6, RNASEL, RNF13, RNF151, RNF213, ROBO1, ROM1, ROS1, RP2, RPA3, RPH3A, RPL22L1, RPL3, RPL39L, RPL3L, RPP25, RPP40, RPS15A, RPS4Y1, RPS5, RPUSD1, RRP1B, RSAD2, RSPO3, RTBDN, RTKN, RTP4, RUBCN, RUNX3, RXFP1, RYR1, S100A1, S100A11, S100A6, S100A7, S100A7A, S1PR3, S1PR4, SACK1E, SACK1G, SACM1L, SAMD14, SAMD9, SAMD9L, SAMHD1, SAMM50, SAMSN1, SARDH, SART3, SAT1, SAXO4, SAXO5, SBSN, SCGB3A2, SCN1B, SCO2, SCPEP1, SCRN1, SCUBE1, SDC3, SDR42E1, SEC14L3, SEC24D, SECTM1, SEMA4C, SERINC5, SERPINA10, SERPINA5, SERPINE1, SERPING1, SERPINH1, SERPINI1, SF3B2, SFTA2, SFXN3, SGO1, SH3BGRL, SH3BGRL3, SH3GL1, SH3RF2, SHBG, SHC1, SHC3, SHFL, SHISA2, SHISA4, SHISA5, SHISA7, SHISAL2A, SHTN1, SIAH2, SIDT2, SIGLEC1, SIGLEC8, SIL1, SKIC2, SLC11A1, SLC12A8, SLC13A2, SLC14A1, SLC15A3, SLC16A11, SLC16A4, SLC19A1, SLC1A6, SLC20A1, SLC22A12, SLC22A15, SLC22A2, SLC22A31, SLC22A6, SLC22A8, SLC25A11, SLC25A12, SLC25A22, SLC25A3, SLC25A30, SLC25A4, SLC26A1, SLC27A3, SLC27A5, SLC29A1, SLC29A2, SLC2A10, SLC2A2, SLC2A4, SLC30A1, SLC35A5, SLC35F5, SLC36A1, SLC37A3, SLC38A1, SLC38A3, SLC38A4, SLC38A6, SLC39A5, SLC3A2, SLC44A4, SLC45A1, SLC45A3, SLC46A2, SLC47A2, SLC4A9, SLC52A2, SLC52A3, SLC5A11, SLC5A3, SLC67A1, SLC6A11, SLC6A17, SLC6A18, SLC7A10, SLC7A13, SLC7A2, SLC7A7, SLC9A2, SLC9A3, SLCO1B1, SLF1, SLFN5, SLITRK2, SMAD1, SMAP2, SMARCAL1, SMCO4, SMIM1, SMIM43, SMLR1, SMYD5, SNAI2, SNTA1, SNX10, SNX17, SORCS1, SOX1, SOX14, SOX15, SOX8, SP100, SP110, SP8, SPATA1, SPATA12, SPATA3, SPATA31G1, SPATA31H1, SPATA33, SPATA4, SPATS1, SPDL1, SPEF1, SPHK2, SPINK5, SPMAP1, SPMIP10, SPMIP3, SPMIP6, SPMIP8, SPMIP9, SPNS1, SPPL2C, SPRED3, SPRN, SPRR2B, SPRY3, SPTBN5, SPZ1, SRARP, SRGN, SRPX, SRRM4, SRY, SSC4D, SSTR4, SSTR5, ST18, ST3GAL3, ST6GALNAC1, ST6GALNAC2, ST8SIA1, STAC2, STAP1, STAR, STARD10, STAT1, STAT2, STEAP1B, STEAP2, STK10, STK17B, STKLD1, SUCLG2, SULT2B1, SULT4A1, SUN5, SURF2, SUSD1, SUSD3, SUSD5, SVIL, SYCE2, SYCE3, SYMPK, SYNDIG1L, SYNGAP1, SYNPO, SYT2, SYT3, SYT5, SYT9, SYTL3, SYTL5, TAF1, TAFA2, TAFA4, TAFA5, TAMALIN, TANGO2, TAP1, TAP2, TAPBP, TARP, TAS2R45, TAS2R5, TAT, TBC1D10C, TBC1D21, TBC1D24, TBX22, TBXT, TCEA3, TCEAL7, TCEANC2, TCF24, TCIRG1, TDP2, TDRD7, TEKT1, TEKT3, TENT5A, TERT, TESC, TEX101, TEX12, TEX13A, TEX29, TEX35, TEX38, TEX46, TFAP2B, TFAP2D, TFEC, TFPI2, TFRC, TGFBI, TGM1, TGM6, TGM7, THADA, THBS2, THBS3, THEM6, THSD7B, TICRR, TIE1, TIFAB, TIGD2, TIMM29, TIMP1, TINCR, TIPIN, TIRAP, TLCD3A, TLE2, TLNRD1, TLR2, TLR3, TM4SF5, TMCO6, TMED9, TMEM121B, TMEM123, TMEM132C, TMEM132E, TMEM135, TMEM138, TMEM140, TMEM143, TMEM150A, TMEM158, TMEM176B, TMEM179, TMEM184A, TMEM200A, TMEM217, TMEM221, TMEM238, TMEM270, TMEM31, TMEM45B, TMEM52, TMEM70, TMEM87B, TMEM91, TMPRSS15, TMPRSS4, TMPRSS5, TMPRSS6, TMSB10, TMSB4Y, TNC, TNFRSF10A, TNFRSF13B, TNFRSF21, TNFSF10, TNFSF13, TNFSF13B, TNMD, TNNI2, TNNT3, TOP1, TP73, TPBG, TPD52L3, TPGS1, TPI1, TPM4, TPPP3, TPSAB1, TPSD1, TRAF5, TRAPPC12, TRAPPC14, TRARG1, TREH, TRIB3, TRIM17, TRIM21, TRIM22, TRIM25, TRIM47, TRIM5, TRIM51, TRIM54, TRIM56, TRIM65, TRIM7, TRIP10, TRMT2A, TRMT9B, TRPT1, TRPV4, TSACC, TSLIG3C, TSPAN1, TSPAN8, TSPY1, TSPYL2, TSPYL6, TSSK2, TTC16, TTC23L, TTC36, TTC9B, TTF2, TUBA1A, TUBB2A, TUBB6, TXLNA, TXNDC2, TXNRD2, TYMP, TYROBP, UACA, UBAC2, UBALD1, UBE2L6, UBE2QL1, UBE2S, UBLCP1, UCN2, UCP1, UCP3, UFSP1, UGCG, UGT2B17, ULBP3, UNC13D, UNC93A, UNC93B1, UPK3A, UPP2, UQCR11, UQCRB, UQCRFS1, USH2A, USHBP1, USP18, USP5, USP9Y, UTP3, UTY, VAMP8, VASH2, VCAM1, VCAN, VCX2, VDAC1, VEPH1, VGLL1, VGLL2, VGLL3, VIPR2, VPREB1, VPS37B, VPS37D, VSTM1, VSTM2L, VWA3A, VWA5B2, VWDE, WARS1, WDFY4, WDR38, WDR62, WDR87, WDR93, WFDC10A, WFDC5, WNT1, WNT10A, WNT10B, WNT4, WNT7B, WWC1, WWC2, WWTR1, XAB2, XAF1, XAGE2, XAGE3, XCR1, XKR7, XPOT, XRCC4, XRN1, XTBD1, YBX1, YDJC, YEATS2, YES1, YJEFN3, ZBP1, ZBTB21, ZBTB24, ZBTB32, ZBTB48, ZBTB9, ZC2HC1A, ZC3HAV1, ZDHHC11, ZDHHC19, ZFAND2B, ZFP36L1, ZFP57, ZFY, ZG16, ZGPAT, ZNF135, ZNF184, ZNF217, ZNF221, ZNF227, ZNF23, ZNF287, ZNF317, ZNF329, ZNF358, ZNF426, ZNF512B, ZNF552, ZNF556, ZNF559, ZNF646, ZNF655, ZNF674, ZNF705G, ZNF736, ZNF784, ZNF813, ZNF823, ZNF835, ZNF844, ZNF91, ZNFX1, ZNRF4, ZSCAN16, ZSWIM4, ZSWIM9
